Paper: PMC8118641
Gene lists read by software from the paper's tables and supplementary files (Rummagene). Names were converted to human gene symbols, whatever the organism studied; row order is not kept.

Column: mmc3.xlsx-RT-qPCR_array_design-Gene_Symbol; mmc3.xlsx-ORF7a_WT_vs_non-infected-Target; mmc3.xlsx-ORF7a_d115_vs_non-infected-Target; mmc3.xlsx-ORF7a_d115_vs_ORF7a_WT-Target
Caption: infection with ORF7aWT and ORF7aΔ115 strains using a qRT-PCR array targeting 91 human transcripts (**Table S2**)  Table S2. Raw data for qRT-PCR array experiment, related to Figure 3
Genes (92): ACTB, ADAR, B2M, BAG3, BST2, CASP1, CAV1, CCL2, CCL5, CD70, CD80, CD86, CDKN1B, CIITA, CRP, CXCL10, EIF2AK2, GAPDH, GBP1, GUSB, HLA-A, HLA-B, HLA-E, HLA-G, HPRT1, IFI16, IFI27, IFI30, IFI6, IFIH1, IFIT1, IFIT2, IFIT3, IFITM1, IFITM2, IFITM3, IFNA1, IFNA2, IFNA4, IFNAR1, IFNAR2, IFNB1, IFNE, IFNW1, IL10, IL15, IL6, IRF1, IRF2, IRF3, IRF5, IRF7, IRF9, ISG15, ISG20, JAK1, JAK2, MAL, MET, MNDA, MX1, MX2, MYD88, NMI, NOS2, OAS1, OAS2, PML, POMT1, PRKCZ, PSME2, RIGI, RPLP0, SH2D1A, SHB, SOCS1, STAT1, STAT2, STAT3, STING1, TAP1, TBP, TICAM1, TIMP1, TLR3, TLR7, TLR8, TLR9, TNFSF10, TRAF3, TYK2, VEGFA

Column: mmc3.xlsx-RT-qPCR_array_design-Ensembl_ID
Caption: infection with ORF7aWT and ORF7aΔ115 strains using a qRT-PCR array targeting 91 human transcripts (**Table S2**)  Table S2. Raw data for qRT-PCR array experiment, related to Figure 3
Genes (90): ACTB, ADAR, B2M, BAG3, BST2, CASP1, CAV1, CCL2, CD70, CD80, CD86, CDKN1B, CIITA, CRP, CXCL10, EIF2AK2, GAPDH, GBP1, GUSB, HLA-A, HLA-B, HLA-E, HLA-G, HPRT1, IFI16, IFI27, IFI30, IFI6, IFIH1, IFIT1, IFIT2, IFIT3, IFITM1, IFITM2, IFITM3, IFNA1, IFNA2, IFNA4, IFNAR1, IFNAR2, IFNB1, IFNE, IFNW1, IL10, IL15, IL6, IRF1, IRF2, IRF3, IRF5, IRF7, IRF9, ISG15, ISG20, JAK1, JAK2, MAL, MET, MNDA, MX1, MX2, MYD88, NMI, NOS2, OAS1, OAS2, PML, PRKCZ, PSME2, RIGI, RPLP0, SH2D1A, SHB, SOCS1, STAT1, STAT2, STAT3, STING1, TAP1, TBP, TICAM1, TIMP1, TLR3, TLR7, TLR8, TLR9, TNFSF10, TRAF3, TYK2, VEGFA

Column: mmc3.xlsx-DEGs_ORF7a_WT_vs_non-infected-Target
Caption: infection with ORF7aWT and ORF7aΔ115 strains using a qRT-PCR array targeting 91 human transcripts (**Table S2**)  Table S2. Raw data for qRT-PCR array experiment, related to Figure 3
Genes (42): ACTB, ADAR, B2M, BAG3, CAV1, CCL5, CDKN1B, CRP, CXCL10, GBP1, HLA-A, HLA-B, HLA-E, IFI16, IFI27, IFI30, IFI6, IFITM1, IFITM2, IFNA1, IFNA4, IFNB1, IFNE, IFNW1, IL10, IRF5, IRF7, ISG15, ISG20, JAK2, MAL, MX1, OAS2, PML, RIGI, RPLP0, SH2D1A, SOCS1, TIMP1, TLR9, TNFSF10, VEGFA

Column: mmc3.xlsx-DEGs_ORF7a_d115_vs_non-infected-Target
Caption: infection with ORF7aWT and ORF7aΔ115 strains using a qRT-PCR array targeting 91 human transcripts (**Table S2**)  Table S2. Raw data for qRT-PCR array experiment, related to Figure 3
Genes (55): ACTB, B2M, BAG3, CASP1, CAV1, CCL2, CCL5, CD80, CDKN1B, CRP, CXCL10, GBP1, HLA-A, HLA-B, HLA-E, IFI16, IFI27, IFI30, IFI6, IFIH1, IFIT3, IFNA1, IFNA2, IFNA4, IFNB1, IFNE, IFNW1, IL10, IRF2, IRF5, IRF7, IRF9, ISG15, ISG20, JAK2, MAL, MX1, MX2, MYD88, OAS2, PML, PRKCZ, RIGI, RPLP0, SH2D1A, SOCS1, STING1, TICAM1, TIMP1, TLR7, TLR8, TLR9, TNFSF10, TRAF3, VEGFA

Column: mmc3.xlsx-DEGs_ORF7a_d115_vs_ORF7a_WT-Target
Caption: infection with ORF7aWT and ORF7aΔ115 strains using a qRT-PCR array targeting 91 human transcripts (**Table S2**)  Table S2. Raw data for qRT-PCR array experiment, related to Figure 3
Genes (9): GBP1, IFITM3, IL10, IRF3, IRF5, MX1, MYD88, OAS2, TLR7
